Paper: PMC8099557
Gene lists read by software from the paper's tables and supplementary files (Rummagene). Names were converted to human gene symbols, whatever the organism studied; row order is not kept.

Column: mmc6.xlsx-NB4_branch_genes-Unnamed_3
Caption: of genes were involved in cell fate decisions between them (Figures 4A–4G; see also **Table S5**)  Table S5. Summary of pseudotime analysis of scRNA-seq data, related to figure 4
Genes (120): KCNQ5 STAT1 NSD2 RNF213 SERF2 RRM2 CYBA ELL2 TUBA1B NPM1 IFI6 PPM1G DAPK2 SAT1 DYSF RRBP1 EIF1AX FCER1G MPO ALAS1 PTPRJ B2M DDX46 PAK1 STAT2 APLP2 GRN DDX21 MT-CO1 DNMT1 COXFA4 PRMT1 HMGB1 PTPRC FASN MAML2 NUCKS1 ODC1 SP100 BCL2A1 CENPE LYAR RPSA DOCK8 EIF5B TNFAIP2 NPC2 MRPL4 CD55 NUCB2 ITPR2 RAB11FIP1 NOLC1 BTG1 MT-ND5 HSPD1 NUCLEOLIN SAMD9 NOP56 ITGB2 RBM25 PA2G4 IGFBP2 ATP5F1E SQSTM1 H4C3 WWOX KIF20B LCP1 HSP90AA1 TMSB4X HMGN5 RIGI APBB1IP ADGRE3 FGD4 AIF1 SMC4 PLEK ICAM1 ITM2B ANP32B PRRC2C RPL22 ATP2B1 EVI2B SAMSN1 FTH1 MT-ND4 MT-CYB CENPF ISG15 MYO1F LRG1 CTSS HMGB2 MRTO4 DEFA4 ABHD2 CYBB PTMA LRMDA FTL MNDA ADD3 CTSD RPL35 PADI4 CSF3R RANBP1 RBM47 MT-ND4L PRAM1 PSME2 TMSB10 ESF1 MT-CO3 MCEMP1 IFI16 ILF3

Column: mmc6.xlsx-NB4_branch_genes-Unnamed_5
Caption: of genes were involved in cell fate decisions between them (Figures 4A–4G; see also **Table S5**)  Table S5. Summary of pseudotime analysis of scRNA-seq data, related to figure 4
Genes (937): ISG15 BOD1L1 IFIH1 CD164 CCT2 ANAPC5 POLR1F PPFIBP2 RPS3 PSME1 TMSB4X FLOT1 NDUFS5 RPS14 MKI67 AIF1 RRP15 ARID3A STAT1 RPS13 MRPL4 TCOF1 XRN1 ZFYVE26 DOCK10 CIRSR CD58 HERC5 CST3 DDX18 PTAFR FCER1G POR LAP3 CD59 ARHGDIB CCDC138 HMGB2 TMEM135 DEK GGCT MT-CO2 SETX WSB1 CKS2 C12orf75 GPBP1L1 PRDX1 UBE2Q1 SERPINB1 GOLGB1 DDX46 U2SURP H2AZ1 OGFRL1 PRKCA TIMP2 MAML2 CLSPN RAB8B ADGRE3 RPL37A PNN OS9 TOR1B RNASE2 PGPEP1 RPS8 FNDC3B RPS17 WDR43 SLC5A3 CR1 RPL32 N4BP2L2 CA8 PAICS SP100 NOLC1 PSMB9 ANXA6 SPG11 GALM OAF BCAT1 PLEK NCKAP1L M6PR CDCA7L PSMA7 NDUFB11 PHACTR2 EIF3B KLHL23 TKT RHOQ NT5C2 EIF2AK2 ITGB1 MAP3K3 CCDC69 CAPZA2 IGBP1 BASP1 SLC7A5 PDLIM7 RPS7 NINJ2 MAP3K5 RAB31 ORC6 CTSS TMSB10 DOCK8 ILF3 RPS26 PSME2 ATP5IF1 PCNA CSGALNACT2 NOL7 SIVA1 CYBB IQGAP1 FAU MCM6 PRMT1 IRAG2 RPS16 NRBF2 MTIF2 TMEM97 GABARAP MRPL3 WAS SDCBP NDUFAB1 KIDINS220 EEF1B2 JUND NSD2 ATP5MC3 BST2 KRAS EXOSC10 MCEMP1 CYB5R4 ARF3 LDHB CCDC88B RAB11FIP1 SQSTM1 ATP6V0E1 APOBR TCP1 SF3B2 FERMT3 CD55 PLAC8 IGF2R CCPG1 GTSE1 ATP6V0D1 DUSP6 PIAS1 FYB1 SNRPD2 BUB1B MR1 LCP2 ITGB2 LBR LPAR6 LDLR RSPH3 SERF2 WDR1 RNF213 ABHD2 LRG1 ZNFX1 PRDX5 CENPF JAK2 SLK NUSAP1 HINT1 SIRPA HELLS RPL8 PTPRC DNAJC12 GAR1 HEXB GAPT SPI1 NOP10 BTG1 EVL FAM204A IRX3 SNRPA1 LSM7 SEPTIN7 ICAM1 CCT5 SUPT16H TRIM56 TMEM156 UQCC3 PYROXD1 GCC2 DPYD SOD1 CARD19 RAB6A ACSL1 PEBP1 RACK1 SNRPB STMN1 GRB2 MRPL36 FAM13B GAK MAP4K4 HMGB3 ENO3 RPS20 CFL1 IPCEF1 EZH2 DHX34 RPL4 PA2G4 HIPK2 ZNF385D TIMM13 SMARCC1 CKAP2 TEX30 SPG21 TMEM160 GSTO1 PSIP1 EVI2B TNFAIP2 CSNK1D LPGAT1 VSIR SLIRP RPLP0 RPL37 CAP1 MYADM RPL9 RRBP1 TNKS2 UQCR10 ACSS2 NDUFA13 ACSL4 RPL19 CCNB1 ENY2 BCL2A1 NUCLEOLIN RFLNB LSM3 SEC62 BEST1 CKLF TGOLN2 USP1 LDHA CAPZB DNM2 PDCD5 ENO1 B4GALT5 GUK1 TXNIP YBX3 STIP1 PPAT TPX2 VPS13C PALLD PKM NPTN SNRPF UQCRQ PICALM CCT8 PKN1 STAT2 METTL26 PLSCR1 NUDC NDUFAF8 SLA EML4 PCNX1 SNRPE RFC1 CEBPE LRPAP1 RPS2 GADD45GIP1 EIF1B WIPF1 CLIP1 TLN1 LPCAT2 MNDA SSBP1 ATXN1 CHI3L1 PAK1 SCD STK38L JUN RPS4X RBPJ HNRNPAB GNPDA1 HSPA8 ABCA1 SP140 MEF2A MYOF CSF3R LST1 AIMP2 EVI2A CHKA NCOA3 SKAP2 ZNF385A LEO1 SP140L NUB1 RPS24 MACC1 FAR2 METTL9 HMGB1 HTATSF1 PARP4 RPL3 AGO3 RPL21 ICAM4 LCP1 KCNE1 CHORDC1 METAP2 C6orf62 MCM3 MIX23 CENPU NUMB MRPL51 BCCIP ANXA5 RPS5 IL2RG MALSU1 RAP1B PLD1 CMSS1 CACNA1A CD46 NDUFAF6 ITPR2 TUBA1B NDUFS3 DMXL2 NAMPT RERE HMGCR NDUFB2 RETN ZFAND3 RPF2 STAC3 AKAP13 POLR2L LGALS1 SPECC1 RPL35A PSAP NDUFS6 DNMT1 ACAP2 PLCB2 IL10RB SIRPB1 ATP6V0B HNRNPA2B1 SRGN SLC44A1 SKA3 ALAS1 IFT57 LAPTM5 TRPC4AP FYTTD1 SYNCRIP PILRA GRIPAP1 ARHGEF2 CD83 SNRPD1 RAB5IF NABP1 NME1 NPC2 DENND4C RPL36 RPL13 WBP2 RPL18A DYSF ANP32B MICU1 CCT4 LRRC75A FADS2 DTX3L PAK1IP1 RAPGEF1 MXD1 SASH3 SPPL2A C1QBP UPB1 HSP90AA1 ARHGAP26 MPHOSPH8 HSPD1 RPS12 PRDX4 GAL ADD3 GPN3 CD93 NDUFAF2 HDAC2 HPCAL1 MCM10 EPRS1 CD38 WWP2 RPL10 JMJD1C SNRPD3 PRKCB GYG1 SLBP MAGOHB CENPN PRIM1 SPDL1 LAMTOR4 RAC2 TPP1 AGO1 CACYBP SUCNR1 WIPF2 RPL10A KMT2E SH3KBP1 CERT1 CXXC5 B2M MYC MRPL55 MCL1 NOP58 DLAT SLC9A8 ITPR1 FANCI CCT3 LYAR SH3BGRL3 TIMM8A RPS21 MYL12A ANKRD10 HSPE1 TMA16 RIGI TUFM ACTR2 RPL35 DDX21 EBNA1BP2 PLCG2 CHMP4B ANP32A TIMP1 CDCA5 HCLS1 GSTP1 SRSF3 EXOSC8 DDX1 TIMCC PGD ATG7 LGALS3BP CD63 ACSL3 EFHD2 SAMD9 ASAH1 GPATCH4 ZFAND6 DUT TGDS ARHGAP9 EIF4EBP1 CHD2 AP1S2 MGAT1 DKC1 MRPL21 ANKIB1 DHRS7 CCNA2 AKIRIN2 NDUFB9 POLE3 CALM3 GMDS TXNRD1 IL6R PARVG REXO4 ACOT9 IFI16 ADAM10 ASPM ACTB CDCA8 ARHGAP30 PPP1R15A KIF14 NOP14 PDLIM5 FTL IFNGR1 STX12 CMTM6 HEXA BIRC5 SNX32 DAPK2 RAN PAN3 ATP5MC1 WASHC2C LYST CARD8 LGALS9 HERC6 SH3GLB1 CRLF1 SLC16A3 LIMS1 PFN1 SH3RF3 TUT7 IFITM1 RPL23 IGFBP2 DDX5 POLR3G BACH1 GTF3A ILF2 RPL5 CCT6A AFF4 CCDC34 CPPED1 REXO2 NAE1 ANKRD22 SSRP1 GRPEL1 SPATS2 NUCKS1 MERTK TANK BAZ1A SKIL UBA52 KRCC1 ATP5F1E CUX1 NAP1L1 SRSF10 SPATS2L SF3A3 PECAM1 PTTG1 HJURP RPL18 ZNF438 PUM3 GRIN2D RPL27A PITPNC1 ARPC3 RWDD1 LTA4H NFE2L2 FGD3 RSL1D1 GLRX MYL6 AURKB SLC12A6 SMC4 HCST SLC26A3 PRC1 RANBP1 RPL7A MRTO4 PRKDC CYBA FTH1 TLE4 SP110 BAZ2B GPM6A NF1 HSP90AB1 RFC3 ITGAX PSEN1 TBK1 RPL12 ARPC1B CENPE ICAM3 TAX1BP1 MRPL14 NIPBL BLTP1 LYN BRIX1 PADI4 COTL1 PHB1 MEGF9 PYGL MAP1LC3B MTF1 ARID4B PTMA PRDX2 MTHFR FGD4 RAB20 SAMHD1 STK10 RBM47 MYB ZNF22 SYF2 RPS19 FNBP1 SRM ATP5PF FBXL5 CD68 UQCR11 PTPN12 BLOC1S2 MT-CO1 TSLIG3B C19orf38 ELL2 GTPBP4 CNN2 MRPL16 RPL34 SAT1 TMEM123 RPL13A CBX5 TRABD2A H4C3 PPA1 RPL11 CD53 STK17A CREBRF IFITM2 RLIG1 HOXA1 MRPS6 ARHGAP15 RAB1A TRIM5 CHD9 KDM2A TNFSF13B SMC3 CYRIB TUBA1A DLGAP5 CFLAR MKLN1 GNL3 RPS3A STOML2 TAB2 HBEGF ADAR ARL6IP1 GTF3C6 ASAP1 ATF5 PTPN7 PARP9 MIS18A CAPG DDIT3 APLP2 RPLP1 EIF4G3 NDUFB1 NUCB2 NOP56 MRPL57 PTEN NDUFAF4 NPM3 NASP RPS18 HSPH1 RPL39 MZT2B PPP6R2 STX3 FKBP3 ATP8B4 ATP2B1 NR3C1 STXBP2 EFR3A NHP2 PDCD6IP SREBF1 AAK1 RC3H1 EIF1 HMGN2 CTSA HNRNPDL RICTOR APEX1 WARS1 TMBIM6 TSLIG3A PPM1G PPP2R5A MCOLN1 UQCC2 RCSD1 C8orf33 COA7 CALR AURKA PTPN22 NUDT4 PLAUR APOL6 SAMSN1 CORO1A GMNN RPL6 CCDC59 MYO9B TYROBP CREG1 LITAF LUC7L3 BRI3 ADGRE5 RPL30 EIF5B MT-ND4L USP4 MPHOSPH10 RPL31 MRPL41 PTPRE CTSG CTNNB1 TFAM PTPRJ RPS6 LRP10 PBX3 NCAPG RPL14 AKAP9 ATP6V1E1 GPR160 BLOC1S1 MEF2C CENPK LRMDA RESF1 HNRNPLL LARS1 MPO RPSA TRIM38 ATP6V0A1 P2RX1 CCR1 UBC UBE2H CHD4 APBB1IP MCM4 YBX1 RTN3 HNRNPU EIF3J NOP16 SSH2 HIF1A ATP5MK RPL24 C14orf119 SNRPG INSIG1 ATP6V1F RAB2A RPS11 MGST1 CENPW RPS27A PHACTR1 ZBED11 VRK1 PLXNC1 CHEK1 CCDC186 LPIN1 UQCRH NDUFB10 FAM216A COCH CYTH1 UTP11 RPLP2 SNU13 GRN TG ITM2B NHLRC3 BTN3A1 RPS23 RPL7 LIPA CTSD ALDH1A2 C1orf35 ATP6AP1 TOMM7 RRM1 AKNA TCIRG1 NIFK FBXL13 DHRS9 TRIO RUVBL1 P2RX4 KMT2C ARPC5 HMGN1 TIMM10 CPD XIAP IRF1 SOD2 MRPS34 DYNLT1 RPL27 TOP2A ARHGAP12 MYO1F HSPB1 HSPA9 EIF3A PRAM1 MICOS13 DOCK5 SPRED2 NPM1 IFI6 TMEM154 SYTL3 PARP1 DDX39A HNRNPR SIPA1L1 AP1G2 RPS15 S100A11 TBXAS1 ASRGL1 ATAD2 CHMP5 SERBP1 MT-CO3 MND1 PSMB5 SET LSM5 TMEM59 PSMB1 TOMM6 MT-ND4 SSB

Column: mmc6.xlsx-HL60_branch_genes-Unnamed_3
Caption: of genes were involved in cell fate decisions between them (Figures 4A–4G; see also **Table S5**)  Table S5. Summary of pseudotime analysis of scRNA-seq data, related to figure 4
Genes (502): NFXL1 NAA10 NDUFA3 COX20 IFNAR2 NDUFB2 RPL37A ATP6V1F NDUFS4 CLIC1 PEBP1 INO80D CLTCL1 YWHAG STMN1 COX6B1 RPS13 CST3 NUDT1 BTG2 ANAPC11 CCDC43 RBX1 CD38 NSUN6 METAP1 CPNE1 TMSB10 DPY30 BLOC1S1 SSH2 GAR1 ENY2 MRPL51 CTSD SLC2A6 DVL3 IPCEF1 POLR2L RAB14 HTATSF1 TGIF2 RPL41 COX4I1 SUB1 COL23A1 DPYD GGNBP2 RPS17 PPID NOP10 ADORA3 EIF4G3 CIAO2B SKP1 PLEKHO1 NME1 PTPN22 CALM3 SNRPD2 SF3B5 S100A11 TMEM14B TMED9 UBL5 RPL10A PNRC2 MEGF9 CCT6A CD74 COX6C ATP5F1C UBE2A NMI DYNLL1 SMS LYST STX4 GSPT1 ATP5PD MBNL1 C1orf162 MYDGF EID1 WDR83OS TAGLN2 PQBP1 COX17 COX5B SAMM50 THOC7 HNRNPDL CALM1 EFHD2 RPL22 BANF1 TOMM20 MT-CO1 SFT2D1 LTV1 TAF10 NUCLEOLIN RPL7 ADK STXBP5 N4BP2L2 MORF4L1 GNL3 MPP1 RPS2 HLA-C TMPO GTF2A2 WIPF1 C9orf78 PET100 NEDD8 TCEA1 NCF1 RPL7A PDCD10 DHRS7 TET2 TRPM2 ASH1L PTPRJ GHITM COX7B TIPE2 ASNSD1 MRPS21 SMYD3 PSMD12 LEPR MIX23 PFN1 CWC15 ATP5MJ MRPL13 FCGRT MICOS13 C19orf53 AIF1 UQCRB HSPE1 NDUFA8 SREBF2 PMAIP1 MRPL21 BTBD6 ST13 PYCARD HIRIP3 POLR2G NDUFS7 MT-ATP8 APEX1 UTP11 SYNCRIP NDUFA12 DCTN3 SCLT1 UBE2D1 AKAP9 EPB42 APOO RPL36A LYZ CSF3R GLO1 SMARCE1 MIS18BP1 TMEM50A SRSF9 ATG3 HDAC2 ATXN1 MICOS10 MRPS18C TIMM8B SELENOH RPL23A RBM22 UQCC3 CSTA ZNF704 RPL36AL HNRNPR GADD45GIP1 TPM3 SEPTIN7 RNASEH2C FHIT LSM7 RPS10 EEF1A1 EPB41L3 ATP5PO SH3BGRL3 RPS7 TBCB ATXN7L3B RPS27A GRN RPS27 DOCK8 DSE ATP5ME COX8A TLN1 NDUFC2 CCNL2 PSMA2 PSMA3 LRPPRC COP1 RPL38 SNRPB SNRPF UQCRQ SDCBP RPL37 CHMP4B SNRPC MPO NDUFA2 RPL39 RPL9 NDUFB1 PRAM1 FMR1 MRPL52 EMP3 ATP5MC2 RPL30 DAD1 SRP14 MIEN1 CFAP298 GAPT JADE2 SOD1 HLA-B CD48 PTMA NDUFC1 TXN PPIA CTSS STOX2 ACP1 CSTB WAS GNG5 HNRNPA2B1 NPC2 SRSF2 COX6A1 CFP HNRNPAB FILIP1L NOP14 ABRACL LRMDA JAML NACA2 MT-ND1 MCU OGFRL1 FNDC3B ANXA5 ATP5MF ARPC5 H4C3 FCER1G B4GALT5 BBLN ARHGAP15 SRSF3 IGSF6 ATP5IF1 RAB4A SNRPG CALM2 PRKCB ITM2C NSMCE2 GLRX BST2 SSBP1 SRP9 RPL28 SARAF MT-CO2 SMAP2 LIN7A LCP1 ARF5 GRWD1 SLC44A1 CBR1 SUMO3 NFAT5 HSPA5 MT-CYB VSIG4 RNF24 TMEM256 RGS2 TMEM70 RPL10 TIMM13 CHD9 NDUFS5 ITPR2 RPS25 CUTA PSME1 SLC22A15 CFD UCP2 DNAJA1 ABCC9 ATP5PB PYURF OST4 C12orf57 PRDX1 CHCHD10 M6PR ZCRB1 COXFA4 COMMD6 RPL4 TLR1 CKB SRGN HLA-E SLC25A5 MYL12A ACAA2 ATP5MC3 PSMD7 SDF4 BAX SLC25A3 LST1 BAG1 PSMB1 CAND2 NDUFAB1 NDUFA6 SERBP1 PARP1 MRPL54 ARMC9 RANBP1 PDHB SPCS2 S100A4 MICU1 TNNI2 SNRPE NPM1 RPS18 S100A9 SAMSN1 NRIP1 NDUFB4 TFAM HFE CMTM3 EIF3D LGALS1 GTF3C6 ATP5PF GSTP1 NBN ATP5MK ME2 RPL35A RPS23 BTF3 CXCL8 ECHDC1 GSTM3 GLIPR1 NONO NDUFA1 MT-ND4 DDT RNF181 ATP5F1D TIMP1 AASDHPPT OOEP FRY SDHD CEBPB NDUFB8 FGL2 RPS9 HSPA8 MT-ND5 COMMD8 ARPC3 RPS29 CYCS MT-ATP6 TXN2 DDX1 SOS1 NDUFB10 POMP RPS15A MBD5 ATG7 CACYBP ANKRD12 MRPL33 PSMB4 NHP2 BZW1 CCL2 HINT1 DAPK1 NOL7 GPX1 SNRPD3 ATP5MC1 MT-ND4L FNTA RBM3 RASGEF1B RAD21 DDOST COX7A2 VKORC1 TYROBP GSTM4 FTH1 ITM2B PLIN2 PRELID1 ATXN2L RPAP3 RPL26 RPS21 EIF3F GIT2 TXNDC17 RPL14 RBM8A NDUFA11 SUMO2 HNRNPA1 MYH13 MYL12B CHMP2A DKK2 PSME2 FUCA1 MT-CO3 DCAF10 COPE PABPC1 EEF1B2 NAP1L4 CYRIB RPS3A ROMO1 PSMB3 CDV3 RGS10 RPS26 RPL27A MDH2 FOXP1 CKLF IL2RG PHPT1 BUD31 ZNF717 MT-ND2 H3-3A RBBP7 SEPHS2 RPS5 CHCHD7 NDUFA13 DNAH14 RAB31 PSMD14 KIAA1143 IFITM2 SUPT4H1 PDCL3 CTSH MAP1LC3B B2M LDHB MYO1F

Column: mmc7.xlsx-NB4_SCENIC_output-Unnamed_0
Caption: cell differentiation (Figures 6A, 6B, 6F, and 6G; see also Figures S5 and S6, **Table S6**)  Table S6. Summary of SCENIC analysis of scRNA-seq data, related to figure 6
Genes (127): MXD3 MYC BMAL2 ZFX ZNF143 REL XBP1 SOX12 FOXN2 CUX1 PBX3 ATF4 CLOCK ELF2 DBP SP1 NR1H3 TFDP1 TCF12 SREBF1 GABPA GMEB1 MAFG MAX STAT3 SP4 ELF4 NR2C2 SP2 NFATC2 JUND IRF3 RXRA TCF3 ZNF710 SREBF2 ZNF16 VEZF1 NRF1 FLI1 FOXN3 IRF2 CEBPB MAZ STAT2 ETS1 RFX5 NFIC MLX TP53 HOXA10 E2F3 E2F6 DEAF1 HMGA1 ZNF718 E4F1 TCF7L2 ZEB1 CEBPA CEBPE YY1 NFE2L2 ETS2 SRF HOXD13 ELF1 IRF1 NFKB1 ZBTB7A ZNF148 KMT2A ZNF91 ATF1 E2F4 ZNF580 SPI1 CREB1 MXI1 CREB3 RUNX3 KDM2B ELK3 STAT6 DDIT3 MYBL2 ETV4 GTF2B ETV5 BACH1 ETV6 TGIF2 RELB NFYB CTCF NR2C1 TF JAZF1 JUN SETDB1 STAT1 IKZF1 MEF2D TBP FOSL1 E2F1 ESRRA MAFK CEBPG MZF1 CREB3L2 KDM5B FOXO3 REST ZNF76 JUNB USF1 RUNX2 CEBPD NR3C1 ARNT ZNF768 CREM CEBPZ GTF2IRD1 MXD4 ELK1

Column: mmc7.xlsx-HL60_SCENIC_output-Unnamed_0
Caption: cell differentiation (Figures 6A, 6B, 6F, and 6G; see also Figures S5 and S6, **Table S6**)  Table S6. Summary of SCENIC analysis of scRNA-seq data, related to figure 6
Genes (204): RXRA BRF2 MXI1 HSF1 SP2 NFYB NFE2 TCF12 ATF4 ZKSCAN8 STAT1 ETS2 TBP ZNF143 E2F4 BHLHE40 ZNF671 TFDP1 NFE2L1 ETV3 TFDP2 ATF3 SREBF2 ESRRG SOX5 BPTF ZNF250 FOXP1 ZNF296 FOXP2 XBP1 ELF2 ZNF768 ZNF419 YY1 PATZ1 SP3 NR2C2 HMBOX1 ZNF160 ELK1 GMEB2 ATF6 ZFP64 EGR1 MAFK ZFP90 KDM5B STAT5A ZNF354A PITX1 POU2F1 MLX CUX1 FOXM1 ZNF616 IKZF1 CEBPE ZNF217 ETV5 TFE3 KLF6 STAT3 ZNF66 ZNF76 CEBPB ZBTB17 SP1 ELK4 ZNF549 JUNB SOX6 MYPOP ERF FOS E2F1 ZNF585A ZNF91 CREBL2 E2F6 ZNF597 GTF2IRD1 ZNF266 THRA THAP11 FLI1 YBX1 NFE2L2 NFKB2 SETDB1 ZNF718 RUNX1 JDP2 TFAP4 IRF1 DDIT3 ZNF148 FOXJ2 MYBL2 KLF16 NFIL3 KLF13 TCFL5 TP53 ZNF467 GMEB1 E2F2 ZNF362 HIVEP1 NFATC1 NFKB1 DEAF1 MAX RELB NFIC RELA CREM NRF1 ZFX ELK3 MAZ NFATC2 ATF1 RFX5 BMAL1 FOXN3 IRF3 TCF4 REL PBX3 NR2F6 KLF3 FOXO4 JUND BCL6 MAFF IKZF4 CREB1 SHOX2 HES6 MEF2C MEF2A MAFG RUNX2 OVOL2 BCL11A SRF TF PPARA RFX8 TFEC MYBL1 BACH2 MEF2D CTCF ZNF274 MXD4 CEBPZ E2F3 SP4 RREB1 NFYA AHCTF1 FOXO1 ELF4 NR2C1 ZNF134 KLF10 CEBPA ELF1 ETV6 GTF2B ZNF384 TFEB THAP1 ARID3A MLXIPL USF1 BACH1 ATF2 MLXIP ESRRA TCF7L2 STAT2 SPI1 ZNF189 YY2 RARA CREB3L2 NR3C1 SREBF1 GABPA CEBPG MYC E4F1 IRF2 BMAL2 PPARD GLIS3 REST ATF5 HMGA1 RUNX3 ZNF471

Column: mmc7.xlsx-NB4_RegulonSpecificityScores-Regulon
Caption: cell differentiation (Figures 6A, 6B, 6F, and 6G; see also Figures S5 and S6, **Table S6**)  Table S6. Summary of SCENIC analysis of scRNA-seq data, related to figure 6
Genes (126): CEBPG YY1 MXI1 SOX12 CEBPE CEBPB ETV6 PBX3 RELB ZNF768 ETS1 CEBPZ CEBPA VEZF1 MAFK STAT3 RUNX2 BACH1 GTF2IRD1 JUNB SREBF1 ELF4 E2F4 HMGA1 NFYB ARNT MYBL2 NFE2L2 FOSL1 DBP HOXA10 JUN BMAL2 TCF3 ZFX REST ELK3 REL ZNF580 TCF12 CLOCK ZBTB7A JUND MZF1 SPI1 DDIT3 E2F6 GABPA NRF1 IRF2 MAZ GTF2B NFATC2 IRF3 ZNF16 NR2C2 ELF2 CUX1 ATF4 CREB3 IKZF1 E2F3 TP53 SREBF2 FOXN2 CREM ATF1 TCF7L2 NFIC TFDP1 KDM5B TBP KMT2A FOXO3 DEAF1 ZNF148 MEF2D RXRA NR1H3 SP1 ELF1 SETDB1 FLI1 MXD3 MYC MXD4 TGIF2 SP2 KDM2B ZNF710 RUNX3 STAT1 XBP1 RFX5 GMEB1 E4F1 CTCF MLX CEBPD IRF1 CREB1 ZNF76 E2F1 USF1 ZNF143 ETS2 ESRRA CREB3L2 ETV4 SRF HOXD13 SP4 JAZF1 STAT2 NR2C1 ZEB1 ZNF91 MAFG ZNF718 NFKB1 ELK1 MAX NR3C1 FOXN3 ETV5 STAT6

Column: mmc7.xlsx-HL60_RegulonSpecificityScores-Regulon
Caption: cell differentiation (Figures 6A, 6B, 6F, and 6G; see also Figures S5 and S6, **Table S6**)  Table S6. Summary of SCENIC analysis of scRNA-seq data, related to figure 6
Genes (203): PATZ1 IRF1 E2F3 ZNF143 ELF4 HIVEP1 GABPA ATF5 RFX8 FLI1 OVOL2 CREBL2 ZFX E2F4 SPI1 TCFL5 NFIL3 FOXO4 ZFP64 BACH1 ZNF217 NFIC JUNB KDM5B MLXIP ETV6 BMAL2 TBP NRF1 SOX6 RELA DEAF1 YBX1 RFX5 SETDB1 ELK1 E2F1 ZNF597 ATF4 ZNF671 E2F6 ATF2 ZNF274 KLF13 NFYB MAZ SP4 TFDP1 XBP1 NFKB1 SREBF1 REST STAT3 ZNF384 MYBL1 IRF3 MYPOP CEBPA TCF12 RELB PPARD RUNX3 CEBPE RUNX2 MAFF BCL11A ZNF148 MEF2C KLF16 USF1 STAT2 NFE2L2 SHOX2 EGR1 REL IKZF1 E4F1 ZNF134 ZNF160 ZNF768 TFEC FOXO1 FOS FOXM1 ZNF91 NFYA RARA TFEB YY2 BACH2 ZNF76 ZKSCAN8 JDP2 ZNF471 CREB1 NFE2 RXRA ELF1 PBX3 MLXIPL ZNF250 STAT1 CREM ETV5 MYC GMEB1 KLF3 THAP11 CTCF ZNF718 CEBPZ ELF2 ZNF585A DDIT3 ZNF189 RREB1 TP53 NR2F6 ELK4 BMAL1 MAFK ZNF616 HMBOX1 FOXP2 MYBL2 ZNF296 TFAP4 SP2 THRA NR2C2 CEBPB ETV3 SRF BHLHE40 KLF10 MEF2D ZNF362 TFE3 ZNF66 ETS2 SP3 POU2F1 NFE2L1 NR2C1 E2F2 MXI1 GLIS3 MAX HSF1 ZNF549 PITX1 MAFG ATF3 CEBPG ZNF419 SP1 NFKB2 BCL6 FOXN3 GTF2IRD1 ZBTB17 PPARA NR3C1 HMGA1 ATF1 ZFP90 ERF JUND TCF7L2 CUX1 NFATC1 AHCTF1 ESRRA MXD4 ZNF467 ZNF354A ATF6 ELK3 SOX5 GTF2B NFATC2 ZNF266 STAT5A GMEB2 FOXJ2 TFDP2 CREB3L2 ESRRG IRF2 MLX SREBF2 RUNX1 BPTF IKZF4 THAP1 YY1 TCF4 HES6 ARID3A MEF2A KLF6 FOXP1 BRF2

Column: mmc4.xlsx-genes-myeloid_differentiation
Caption: weak increase of lymphocyte-related transcriptome signatures (Figure 1F; see also Figures S1 and S2, **Table S3**)  Table S3. Lists of genes related to myeloid or lymphoid differentiation, related to figure 1
Genes (134): PPARGC1B KMT2B CEACAM1 PTPN6 GATA1 OSTM1 ZBTB46 LIF TNRC6C ZFP36 LYN ATP6AP1 TNRC6B TCIRG1 FOXO3 ITGA2B B2M IL23A TIRAP SH3PXD2A PTK2B SBNO2 TET2 BCL6 EP300 CD4 FAM20C TREM2 MTOR IL12B PRKCB F2RL1 CSF3R PSEN1 PIK3CD TFE3 LBR NR4A3 ITPKB G6PD RASGRP4 LTF ID2 NOTCH2 KAT2B KIT MYH9 L3MBTL1 CASP8 TLR3 CLEC1B PRTN3 ESRRA OCSTAMP STAT1 TYROBP CCR1 CASP9 RELB CSF1 RASSF2 KMT2D DCSTAMP GPC3 MEF2C HCLS1 CEBPB TGFB1 EPAS1 KMT2C CSF1R FBN1 SRC FCER1G AGO1 LILRB3 IFI16 TMEM178A IRF4 P4HTM MAEA STAT3 CEBPE TLR4 INHBA EVI2B ISG15 ZBTB7A PDE1B MIMS2 HIPK2 PIAS3 JAK2 NCKAP1L JMJD6 AGO3 DNASE2 ADAR NBEAL2 HSPA1A PML WDR1 TNRC6A RARG IRF7 HIF1A GAB2 UBASH3B BATF SIGLEC15 MAFB RIPK1 TGFBR2 TRAF6 CD101 ROR2 TRIB1 RARA SPI1 CTNNB1 AGO4 FES GAB3 CD74 MOV10 FOS PRKCA BATF2 CCL3 HSPA1B LGALS3 CREBBP THBS1 ZNF385A

Column: mmc4.xlsx-genes-lymphocyte_differentiation
Genes (361): NTRK1 CD3D CR1 LGALS1 NCAPH2 THEMIS DROSHA PRELID1 CCR2 KAT7 IL18 IHH ATP11C NFAM1 TNFSF4 CCR9 TP53 BCL2 STK11 IFNA6 CD28 GATA3 CMTM7 NFKBID HLA-G ADAM8 B2M FOXP1 PLA2G2D JMJD6 IL18R1 PSMB11 RARA IFNA14 SFRP1 CD6 BATF ITPKB ATM MALT1 GPR18 LY9 NFATC2 FCER1G SOX4 EP300 LIG4 STAT3 PRDM1 CHD7 MS4A1 JAG2 RORA IFNA10 IL12RB1 IL2RA HLX HMGB3 PSAP CD19 SLAMF6 PNP HMGB1 MMP14 AP3B1 IFNA17 PRKDC RC3H2 IKZF1 IL15 CTLA4 NCKAP1L TLR9 RAG2 ZNF683 METTL3 LILRB2 LEF1 SEMA4A ZBTB16 IFNA2 KDELR1 DLL1 IFNA4 SPINK5 IFNL1 ZFP36L2 XRCC6 FGL2 FZD9 IL23A SOCS5 CD40LG ANXA1 CDK6 BLNK DTX1 TGFBR2 LOXL3 RUNX1 IFNA21 HLA-DOA DCLRE1C VAV1 ZBTB1 TPD52 PRDX2 VNN1 TCF7 DLL4 MYB ITGB1 IRF4 ADAM17 KAT2A RORC MERTK CEBPG ONECUT1 FOXP3 IL2 FUT7 BAK1 STAT6 ZC3H8 FANCD2 ITM2A SYK IL1A DNAJB9 NLRP3 GPS2 IFNK SLC46A2 IL7R CAMK4 IL10 CCR7 ID2 IFNA16 RIPK3 CDH17 SOX12 CD79A SRF ATG5 BCL3 FLT3 RABL3 LRRC8A SH3RF1 RAG1 RHOH PRKCZ PTPN6 FOXJ1 DOCK2 IFNW1 EOMES CLCF1 NKX2-3 BTK TMEM98 CD2 IL36B CLPTM1 ZBTB7B CD46 HDAC9 CTNNB1 IFNA7 IRF1 CYP26B1 IRF2BP2 VCAM1 IL23R ERBB2 STAT5B POLM MNDA LY6D FZD5 FOXN1 PTK2B ZFPM1 LILRB4 PTPRC CARD11 PTPRJ TBX21 NRARP RNF41 SPN DOCK11 GON4L CBFB TESPA1 GAS6 CR2 HDAC4 SOX13 IL4 ZAP70 BTN2A2 NOTCH2 FERMT3 CD8A TYRO3 ZC3H12A DOCK10 DCAF1 ZFP36L1 MFNG CD86 PRR7 PLCG2 AIRE PPP2R3C IKZF3 MDK SHH ADA CYLD CD80 PAX1 SASH3 AXL TNFSF8 IL11 LYL1 POU2F2 RUNX3 PPP3CB LAG3 CCR6 SPI1 PIK3CD LEP NKAP BCL11B PKNOX1 TCIRG1 IL27 INHA HHEX IL4R MTOR IFNE ABL1 LEPR SATB1 MSH2 PTPN22 CLEC4D ITK CD3G PLCL2 MR1 FLT3LG VSIR GLI3 IL40 ATP7A GLI2 FADD RIPK2 RELB PGLYRP2 PCID2 IL12B CCL19 SART1 CD1D IFNA5 PGLYRP1 SP3 FNIP1 FZD7 CD27 ZBTB7A HDAC5 WNT4 EGR3 AP3D1 RC3H1 BCL6 ZEB1 IL12A SLAMF8 TOX PIK3R1 CD4 PATZ1 BAX TMEM131L ADGRG3 CD74 INHBA SOCS1 CD83 SMAD7 RBPJ ZMIZ1 TUSC2 MAL XBP1 PGLYRP3 TNFRSF18 MAFB FCRL3 IFNG DUSP10 IFNA8 NDFIP1 AICDA TCF3 ITGA4 WNT1 IL1B SOD1 FCGR2B CLEC4E LMBR1L NHEJ1 PREX1 IL6 CD3E KLF6 KIT GPR183 POU1F1 CRTAM CD79B RHOA FBXO7 INPP5D TSC1 BMP4 RUNX2 TNFSF9 BAD SOS1 LFNG IFNA1 DNAJA3 LCK EGR1 IL7 FZD8 FANCA ITFG2 RASGRP1 PTGER4 LGALS9 IFNB1 IL36R PTPN2 NFKBIZ RSAD2 JAK3 PIK3R6

Column: mmc4.xlsx-TFs-myeloid_differentiation
Genes (30): L3MBTL1 RARG NR4A3 GATA1 RARA STAT3 LTF RELB ZBTB7A MAFB ZNF385A BATF HIF1A EPAS1 SPI1 BCL6 IRF7 TFE3 CEBPB ZBTB46 MEF2C STAT1 TET2 CEBPE IRF4 ESRRA FOXO3 KMT2B FOS BATF2

Column: mmc4.xlsx-TFs-lymphocyte_differentiation
Genes (68): SOX12 IRF1 TCF7 NKX2-3 RUNX3 FOXJ1 BCL11B MAFB FOXN1 ZC3H8 GATA3 RELB KAT7 SOX13 AIRE EOMES RAG1 TCF3 TBX21 KLF6 TP53 RUNX2 MYB ZNF683 PATZ1 LEF1 ONECUT1 ZBTB7B GLI2 STAT5B GLI3 IRF4 PRDM1 FOXP1 RARA HLX POU2F2 BATF ZEB1 PAX1 PKNOX1 ZBTB1 IKZF1 CEBPG EGR3 EGR1 FOXP3 XBP1 SPI1 ZBTB7A RUNX1 SATB1 POU1F1 SOX4 HHEX SRF LYL1 STAT6 SP3 RORC RBPJ IKZF3 RORA NFATC2 BCL6 ZFPM1 STAT3 ZBTB16

Column: mmc5.xlsx-NB4_cluster_marker_genes-gene
Caption: placed in a spectrum of differentiation toward granulocytes (Figures 2B–2D; see also Figure S3, **Table S4**)  Table S4. Summary of marker genes of scRNA-seq clusters, related to figures 2 and 3
Genes (242): FLOT1 BASP1 TMEM154 CTSS SIRPA IFI6 PTPRN2 TIMP1 TMBIM6 PA2G4 EMP3 CAND2 MT-ND2 PTMA ITPR2 TRABD2A MYO1F MT-CO2 RAB1B HSP90AA1 APLP2 COX5A TYROBP SERF2 LDLR DRC9 NUCLEOLIN TNFAIP2 SMG7 NPM1 LRG1 RPL21 DDIT3 DOCK8 NAMPT RPL9 TMSB4X IFITM2 SAMSN1 FTH1 CAPG MT-ND4 NPC2 CTSD STAT1 RPL32 LBR CD55 ATP2B1 SDCBP BST2 TPM4 PSME2 FTL ISG15 LCP1 MT-ATP6 RPS3 DHRS7 ATP5MG KPNB1 MYL12A ARHGAP30 ACTB ADD3 B2M LRPAP1 ATP6V1F IFI16 ZC3H13 SH3BGRL3 ATP5F1E ATP6AP1 SP100 AKIRIN2 RPS23 ARPC5 DIPK1A TUBA1A BCL2A1 ZFAND6 EIF1 PDIA3 WWOX PYGL SAMD9 EIF2AK2 SNX32 CD93 TG BEST1 PSMB9 LAP3 CRLF1 H4C3 PFN1 ADGRE3 NF1 ATP5PF LIPA DACH1 PSMA7 CFL1 SLA RPS8 NUCB2 ITM2B ANP32B CDC37 NOP56 SPN MYADM COX7A2 SRP14 CALM3 HCST RPL35A ACSL4 MT2A MT-ND6 RPL23 MT-CO3 RPL5 CEBPE CAP1 RPS6 RPL35 MCEMP1 UBL5 SQSTM1 RPLP1 RPS3A ARHGDIB TMSB10 GADD45GIP1 RPS2 AP1S2 ARPC3 RPL13A LRP10 IFITM1 PLEK BRI3 SQLE EIF5B PTPRE ENO3 MT-ND4L LDHB LYN CKLF ITGAX PIGS EIF3A PSAP ICAM1 YBX1 SP140 ARPC2 RPL37 RPS14 NUDC HPCAL1 DYNLT1 SPI1 RBM47 RBM25 SLIRP SCD HSPD1 MYL6 RPS24 CYBB FCER1G SEC62 RPL34 GPR160 RPL18 S100A11 NKIRAS1 SUB1 ELOB PGD MT-CO1 RPL13 MT-CYB AIF1 ANXA5 ITGB1 BAZ1B RNF111 COXFA4 RPLP2 MKI67 BTG1 SRRM2 PADI4 CHMP4B RILPL2 CREG1 WIPF1 UBC CNN2 ARPC1B RFLNB RPS17 SYF2 GSTO1 PIN4 GAPDH ARF3 INSIG1 HMGB1 PTPRC CALM1 RPS18 RAC2 MNDA CPD RETN DDX5 EML4 RPLP0 DYSF RPL6 RNF213 SF3B2 CYBA ZNF385A RABL6 TXNIP PRAM1 LYPLA2 RALY RPS19 HSP90AB1 GRN LRTOMT SAT1 CD63 NOP10 MT-ND5

Column: mmc5.xlsx-HL60_cluster_marker_genes-gene
Caption: placed in a spectrum of differentiation toward granulocytes (Figures 2B–2D; see also Figure S3, **Table S4**)  Table S4. Summary of marker genes of scRNA-seq clusters, related to figures 2 and 3
Genes (326): RPL6 RPS2 RPS3 CSGALNACT1 TOP2A HSP90B1 TUT4 RPL36 NDUFA13 UQCR10 MCU STOX2 SLC22A15 HMGN2 RANBP1 RPL23A RPS20 CD36 LMAN1 IGSF6 H4C3 SET TBXAS1 UQCRH ARHGDIB RPL5 HMGN1 RPS26 PRKCB ITM2B LIN7A RPS3A ATP5MG CTSD RPL10A RPL41 LPCAT2 SERF2 SERBP1 CST3 VAMP8 EIF5B NPM1 APLP2 MEGF9 NDUFB9 VPS13B RPL31 NOP56 APBB1IP EIF3A CHD9 CLTCL1 ATP2B4 CCDC88A PGD PTPRJ RPL30 RPL10 TMSB4X NCOA3 LYN FGD4 FAU ENG HLA-B HSP90AB1 NOLC1 GAPDH NACA RPS15 RPS9 MYO9B PRTN3 DBI ELMO1 SUMF1 B2M HNRNPLL METAP2 RPS6 ELOB NPC2 RPS12 CENPE NDUFB2 PITPNC1 MCEMP1 PALLD HNRNPU HSPA5 ORM2 RPLP1 RPL19 GRN SMC4 RNF130 S100A9 RPL4 FNDC3B GPX1 LRMDA ASH1L SRGN RUNX1 PRAM1 S100A8 ALOX5AP RPL14 H3-3B DOCK8 COX6B1 ATG7 RPS8 SMYD3 GNG2 RCSD1 STMN1 ADGRE3 RPS19 CALM1 MT-ND2 CD38 MYO1F ITGB2 RPL7A NUCKS1 ZFAND3 NCF1 PTPN22 BRI3 RPS21 COX7A2 DEK LTA4H ITPR2 MNDA RPS7 AIF1 SNRPD2 RPS27 ATP5ME HSP90AA1 DPYD RPS11 RPS5 RPS27A RPL22 RPL18 ARPC2 EEF1A1 SLA SLC25A5 ATP5F1E YBX1 NDUFS5 RPS14 MT-ND5 EIF4G3 ENO1 RPS25 ATXN1 ACTR2 TPT1 MT-ND1 HNRNPA2B1 DOCK10 TPM4 PSMA7 COX7C RPLP2 RPL3 ARPC1B RPL39 ARHGAP15 SNTB1 RPL29 COXFA4 JAML SPIDR RPL13A RACK1 RPL37 RPL13 RPL32 NOP58 FRY TRPM2 RPL18A ACTG1 IPCEF1 CHI3L1 CSF3R PYGL AFG3L2 SAMHD1 CR1 UQCRB RPS24 NUCB2 RPL27 NUCLEOLIN RPS18 ATP5MK RPL11 IMMP2L PAN3 ACTB EEF1B2 MAPK14 ITFG1 CADM1 TPM3 FHIT ATP5PF RPS16 HNRNPA1 RPL21 RPS23 CYRIB RPS28 SRP14 LST1 FFAR2 CSTA HSPD1 TXN ATP5MC3 LYZ RPL37A RPL34 LDHB AKAP9 N4BP2L2 TMSB10 RPL23 ORM1 SSH2 RPL9 COX7B PSTPIP2 STXBP5 PDIA3 ARPC5 HMGB1 BAZ2B UQCR11 PTMA SSB B4GALT5 MICU1 RPS15A LCP1 RPL15 MT-ND4 HNRNPD MT-CO1 DNAJC8 COL23A1 FOXP1 PFDN5 RPL28 FCER1G ATP5MF HNRNPM MKI67 SLC44A1 PADI4 CYCS NASP OAZ1 CENPF COX6C UBL5 RPL7 RPSA HSH2D RPL24 FYB1 MYL6 IFNAR2 LYST COX5B FTL TKT RPS13 PFN1 RPLP0 RPS17 SNRPD1 UBA52 RPS29 MT-ND4L MT-ATP8 EIF2S2 PLEKHO1 MYL12A H2AZ1 ANP32B NSMCE2 UQCRQ RPL12 RAB31 SSRP1 PA2G4 RPL35A RSL1D1 RPL8 ANKRD12 RPL26 DNAH14 COP1 DDX21 RPL27A MBNL1 MT-ATP6 RPL38 ME2 PIK3CD NT5C2 NCF2 RPS4X HMGB2 RALGAPA2 RPL35 TYROBP
